Paper: PMC12016449
Source: Rummagene, which extracts columns of genes from supplementary tables. Genes are given as human symbols even where the study used another organism, and not in the table's order.

Column: 12967_2025_6303_MOESM1_ESM.docx-1-Pearson_Correlation
Genes (22): CCL11, CCL15, CCL18, CCL2, CCL20, CCL3, CCL5, CCL7, CCL8, CCR1, CCR2, CCR5, CD163, CD68, CD86, IL12A, IL13, IL18, IL23A, IL5, IL6, TNF

Column: 12967_2025_6303_MOESM1_ESM.docx-2-Primer_List
Genes (13): CCL11, CCL15, CCL2, CCL3, CCL5, CCL7, CCL8, IL12A, IL13, IL18, IL23A, IL5, IL6

Column: 12967_2025_6303_MOESM1_ESM.docx-2-Primer_List_1
Genes (9): CCL18, CCL20, CCR1, CCR2, CCR5, CD163, CD68, CD86, GAPDH
